Paper: PMC9825372
Source: Rummagene, which extracts columns of genes from supplementary tables. Genes are given as human symbols even where the study used another organism, and not in the table's order.

Column: 42003_2022_4393_MOESM14_ESM.xls-11a_Upstream_Reg_GAME-S_w_Hist-2000-2022_QIAGEN_All_rights_reserved
Caption: changes as a result of ELE that we measured (Fig. 6e and Supplementary Data **11**)  Supplementary Data 11
Genes (27): NEUROG2, CREB1, CLOCK, PRKCZ, BCL2L1, KCNIP3, CTTNBP2, TCF20, BDNF, CCN1, MECP2, PPIA, NCF1, GBP2, SNCA, IKBKE, FASN, NEUROG1, FRMD6, DLGAP1, CALCA, RNASEH2B, IFNGR1, SLC12A2, PPP1R1B, CREBBP, SFRP2

Column: 42003_2022_4393_MOESM14_ESM.xls-11a_Upstream_Reg_GAME-S_w_Hist-Unnamed_6
Caption: changes as a result of ELE that we measured (Fig. 6e and Supplementary Data **11**)  Supplementary Data 11
Genes (13): LRRK2, LYNX1, DCX, ALOX5AP, ITGAV, P2RX3, FN1, CANT1, WNT7B, ROR2, STRN4, MMP9, FGF1

Column: 42003_2022_4393_MOESM14_ESM.xls-11b_Upstream_Reg_GAME-2000-2022_QIAGEN_All_rights_reserved
Caption: changes as a result of ELE that we measured (Fig. 6e and Supplementary Data **11**)  Supplementary Data 11
Genes (45): RAMP1, BAG1, NCF1, RUNX2, LAMC3, CEBPA, BCL2L1, HDAC5, IFNGR1, MPG, PRKAA2, ALOX5, SYNPO, ZBTB7B, DTNA, PTEN, KMT2D, YY1, GRIN3A, HDAC7, CRCP, NFAT5, GATA3, LAMB2, SNTA1, CALCRL, KLF7, TRIB3, CDH13, PVALB, PPIA, ESRRB, EIF2B5, CACNG8, NFE2L1, KLF6, CCND1, RTN4, PRKAA1, DMD, CTNNB1, SYNM, MAPK14, TCF7L2, HPGD

Column: 42003_2022_4393_MOESM14_ESM.xls-11c_Upstream_Reg_GAME-GAMES-2000-2022_QIAGEN_All_rights_reserved
Caption: changes as a result of ELE that we measured (Fig. 6e and Supplementary Data **11**)  Supplementary Data 11
Genes (35): CACNG8, CEBPA, UBE3A, MPG, CREB1, KLF6, MTUS1, MAPK14, CLU, GATA3, CTNNB1, BCL2L1, EFNA1, TCF20, KMT2D, SNTA1, ALOX5, CRCP, FASN, MKNK1, SLC12A2, CDH13, COX10, CALCRL, FMR1, NCF1, WIF1, HPGD, ATM, MECP2, ESRRB, DMD, RAMP1, GBP2, PPIA

Column: 42003_2022_4393_MOESM9_ESM.xls-5c_Neuroinflammatory_Signaling-2000-2021_QIAGEN_All_rights_reserved
Caption: significant canonical signaling pathways implicated in ELE effects on hippocampal neuronal function (Supplementary Data **6**)  Supplementary Data 6
Genes (10): AGER, ACVR1C, GABRR2, PIK3C2A, BDNF, IL1R1, PLA2G2F, PTGS2, HLA-A, SLC6A12

Column: 42003_2022_4393_MOESM9_ESM.xls-5d_CRH_Signaling_Pathway-2000-2021_QIAGEN_All_rights_reserved
Caption: significant canonical signaling pathways implicated in ELE effects on hippocampal neuronal function (Supplementary Data **6**)  Supplementary Data 6
Genes (6): PTGS2, CACNG5, NR4A1, BDNF, OPN1SW, CACNA1H
